Paper: PMC7982650 (part 21 of 45)
Source: Rummagene, which extracts columns of genes from supplementary tables. Genes are given as human symbols even where the study used another organism, and not in the table's order.

Column: Data_Sheet_2.xlsx-Table_S6-Unnamed_7
Caption: (Ishigaki et al., 2020). The details of the two GWAS data are provided in **Supplementary Table 1**  Click here for additional data file
Genes (2083): AAK1, AAMP, AASDH, AASDHPPT, ABCD2, ABCD4, ABHD16A, ABHD17A, ABI3, ABLIM1, ABRACL, ACAD9, ACAP1, ACLY, ACO2, ACP1, ACP6, ACSS1, ACTB, ACTG1, ACTR10, ACTR3, ACYP1, ADA, ADAM19, ADAM8, ADAR, ADCY7, ADGRE5, ADGRG1, ADGRG3, ADGRG5, ADIPOR2, ADNP, AFAP1L2, AFG3L2, AGAP2, AHCTF1, AHI1, AIDA, AIM2, AIP, AKAP13, AKAP5, AKIRIN2, AKNA, AKR1B1, ALDH9A1, ALDOA, ALG12, ALOX5AP, ALS2, AMD1, ANAPC10, ANAPC16, ANGEL2, ANKRA2, ANKRD12, ANKRD13D, ANKRD35, ANKRD36, ANKRD36B, ANKRD36C, ANKRD44, ANKS1B, ANLN, ANP32B, ANP32E, ANXA1, ANXA2R, ANXA6, ANXA7, AP1G2, AP3B1, AP3M2, APBA2, APBB1IP, APOBEC3C, APOBEC3D, APOBEC3F, APOBEC3G, APOBEC3H, APPBP2, ARAP2, ARCN1, AREG, ARF3, ARF4, ARF6, ARFGEF1, ARFIP2, ARHGAP11A, ARHGAP11B, ARHGAP15, ARHGAP25, ARHGAP30, ARHGAP35, ARHGAP45, ARHGAP9, ARHGDIA, ARHGDIB, ARHGEF1, ARHGEF3, ARID4B, ARID5A, ARID5B, ARL16, ARL4C, ARL5A, ARL6IP1, ARL6IP5, ARL6IP6, ARL8B, ARMH1, ARNT, ARPC1B, ARPC2, ARPC3, ARPC4, ARRDC3, ASB2, ASB8, ASF1A, ASF1B, ASPG, ASPM, ATAD1, ATAD5, ATF2, ATF7IP, ATG2A, ATG3, ATG4B, ATG7, ATIC, ATL2, ATP13A1, ATP1A3, ATP1B3, ATP2A3, ATP5F1E, ATP5MG, ATP6V0D1, ATP6V1D, ATP6V1E1, ATP8A1, ATP9A, ATXN1, ATXN10, AURKA, AURKB, AZIN1, B2M, B3GAT1, BACC1, BAK1, BARD1, BATF, BAX, BAZ1A, BBS2, BCAS2, BCAS4, BCCIP, BCL11B, BCL2, BCLAF1, BECN1, BICDL1, BIK, BIN1, BIN2, BIRC2, BIRC3, BIRC5, BLCAP, BLM, BLOC1S6, BORCS5, BPGM, BPNT1, BRCA1, BRCA2, BRD4, BRIX1, BRWD1, BSDC1, BTF3, BTG1, BTG2, BTG3, BTLA, BTN3A2, BTN3A3, BUB1, BUB1B, BUB3, BZW1, C11orf21, C11orf58, C12orf43, C12orf75, C15orf61, C16orf54, C17orf75, C19orf12, C1D, C1orf50, C21orf91, C2orf68, C2orf76, C8orf76, C9orf78, CABIN1, CACYBP, CALCOCO2, CALM1, CALM2, CALM3, CAMK4, CAP1, CAPN2, CAPN7, CAPRIN1, CAPZA1, CAPZB, CARD11, CARD16, CASP1, CASP2, CASP3, CASP4, CASP8, CASS4, CAST, CBFB, CBLB, CBX6, CCDC117, CCDC12, CCDC127, CCDC141, CCDC167, CCDC186, CCDC25, CCDC69, CCDC88C, CCL4, CCL4L2, CCL5, CCNA2, CCNB1, CCNB2, CCND2, CCND3, CCNDBP1, CCNE2, CCNF, CCNH, CCNI, CCNI2, CCP110, CCR5, CCR6, CCR7, CCSER2, CCT4, CD101, CD160, CD2, CD200, CD226, CD244, CD247, CD27, CD28, CD37, CD38, CD3D, CD3E, CD3G, CD44, CD48, CD5, CD52, CD53, CD6, CD69, CD7, CD70, CD79B, CD84, CD8A, CD8B, CD96, CDC20, CDC25B, CDC25C, CDC27, CDC34, CDC42, CDC42SE1, CDC42SE2, CDC45, CDCA2, CDCA3, CDCA4, CDCA5, CDCA7, CDCA8, CDK1, CDK12, CDK2, CDK2AP2, CDKN1B, CDKN2C, CDKN2D, CDKN3, CDT1, CELF1, CELF2, CEMIP2, CENPA, CENPC, CENPE, CENPF, CENPH, CENPK, CENPM, CENPN, CENPO, CENPU, CENPW, CEP128, CEP135, CEP152, CEP55, CEP78, CERT1, CFAP20, CFL1, CFLAR, CGAS, CHAF1A, CHCHD2, CHCHD3, CHCHD7, CHD1, CHD3, CHEK1, CHI3L2, CHIC2, CHMP4A, CHMP6, CHN1, CHORDC1, CHRAC1, CHRNA1, CHST11, CHST12, CHTOP, CHURC1, CIB1, CIP2A, CIRBP, CIT, CKAP2, CKAP2L, CKLF, CKS2, CLEC2B, CLEC2D, CLIC1, CLIC3, CLK1, CLN3, CLPX, CLSPN, CLTB, CMAS, CMC1, CMPK1, CMTM3, CNBP, CNN2, CNOT11, CNOT6L, CNTRL, COA8, COG2, COIL, COMMD1, COMMD6, COPB2, COPZ1, COQ4, COQ6, CORO1A, COTL1, COX11, COX7A2L, CPA5, CPAP, CPNE1, CPNE7, CPT1A, CRACR2A, CRADD, CREB3L2, CREBRF, CREM, CRIP1, CRLF3, CRTAM, CRYZL1, CSE1L, CSK, CSNK2A1, CSNK2B, CSPP1, CSRNP1, CST7, CTDSP2, CTLA4, CTNNBL1, CTSC, CTSW, CUL4A, CWC15, CX3CR1, CXCL13, CXCR1, CXCR4, CXCR6, CYB561D2, CYBA, CYCS, CYFIP2, CYLD, CYP2B6, CYRIB, CYTH4, CYTIP, D2HGDH, DAP3, DARS1, DBF4, DCAF8, DCK, DCP2, DCPS, DCTN6, DCTPP1, DCUN1D1, DCUN1D4, DDB2, DDIAS, DDIT4, DDX10, DDX11, DDX18, DDX21, DDX24, DDX27, DDX39A, DDX42, DDX49, DDX5, DDX52, DDX56, DDX6, DEDD, DEF6, DENND1C, DENND2D, DEPDC1, DEPDC1B, DERL1, DFFA, DGKA, DGKZ, DHRS13, DHX16, DHX30, DHX36, DHX40, DIAPH3, DLGAP5, DNAJA1, DNAJB1, DNAJB2, DNAJB4, DNAJB6, DNAJB9, DNAJC14, DNAJC21, DNAJC4, DNAJC9, DNMT1, DNPEP, DOCK10, DOCK2, DOCK8, DOK2, DOP1B, DPH3, DPH5, DPM2, DPY30, DR1, DRC2, DRG1, DROSHA, DTHD1, DTL, DUSP10, DUSP11, DUSP2, DUSP4, DUT, DYNLL2, DYNLRB1, E2F2, E2F7, E2F8, E4F1, ECHDC1, ECPAS, ECSIT, EDARADD, EED, EEF1A1, EEF1D, EEF2, EEF2KMT, EFHD2, EFTUD2, EGLN2, EHD1, EHD4, EIF1, EIF1B, EIF2B4, EIF2B5, EIF3B, EIF4A2, EIF4B, EIF4E2, EIF4G3, EIF5B, ELAPOR1, ELF1, ELK4, ELMOD2, ELMOD3, ELOA, ELOVL4, ELOVL6, EMB, EMC1, EMC10, EMC7, EMG1, EMP3, ENDOV, ENGASE, ENO1, EOMES, EPB42, EPS8L2, EPSTI1, ERCC1, ERGIC2, ERMN, ERP44, ESCO2, ETFDH, ETS1, EVI2A, EVI2B, EVL, EXO1, EXOC4, EXOC6, EXOSC5, EXOSC7, EXOSC8, EXOSC9, EZH2, EZR, F2R, FABP5, FADD, FAF2, FAM110A, FAM111A, FAM111B, FAM174C, FAM177A1, FAM222B, FAM32A, FAM78A, FANCA, FANCD2, FANCG, FANCI, FARS2, FAS, FASLG, FASTK, FAU, FBXL5, FBXO22, FBXO33, FBXO34, FBXO38, FBXO43, FBXO5, FBXO6, FBXW11, FBXW5, FCF1, FCHO1, FCMR, FCRL3, FCRL6, FEM1C, FEN1, FERMT3, FGD3, FGFBP2, FGFR1OP2, FIRRM, FITM2, FLI1, FLT3LG, FMNL1, FNBP1, FNDC9, FNIP1, FNTA, FOSL2, FOXM1, FOXN2, FOXN3, FRMD4B, FSAF1, FSD1, FUBP1, FUS, FUT8, FXYD5, FYB1, FYN, G3BP2, GABPB1, GALM, GAPDH, GAR1, GATA3, GATC, GBP2, GBP5, GCGR, GDF11, GEM, GEMIN6, GEMIN7, GFI1, GFOD1, GFPT1, GGA2, GGCT, GGPS1, GHRL, GIMAP1, GIMAP2, GIMAP4, GIMAP7, GINS2, GINS4, GLCCI1, GLIPR1, GLIPR2, GLMN, GLRX, GLYR1, GMFB, GMFG, GMIP, GMPR2, GNA13, GNB2, GNG2, GNG4, GNGT2, GNLY, GNPAT, GOLGA1, GOLGA3, GOLGA4, GOLM2, GOLPH3L, GON7, GOPC, GORASP2, GPBP1, GPBP1L1, GPI, GPR108, GPR132, GPR137, GPR171, GPR18, GPR19, GPR65, GPR68, GPRIN3, GPSM3, GRAP2, GRK6, GRSF1, GSE1, GSKIP, GSPT1, GSTP1, GTF2A2, GTF2B, GTF2H2, GTF3C1, GTPBP1, GTSE1, GYG1, GYPC, GZMA, GZMB, GZMH, GZMK, GZMM, H1-3, H1-4, H1-5, H2AC12, H2AC14, H2AC20, H2AC25, H2AC7, H2AX, H2AZ1, H2AZ2, H2BC9, H3-3B, H3C7, H3C8, H4C3, HACD4, HACL1, HADHA, HAPLN3, HASPIN, HAUS3, HAVCR2, HCLS1, HCST, HDAC1, HDAC5, HECA, HECTD1, HELB, HELLS, HENMT1, HERPUD1, HERPUD2, HES6, HEXD, HGS, HIBCH, HIRIP3, HJURP, HK1, HLA-A, HLA-B, HLA-C, HLA-E, HLA-F, HMBS, HMGB1, HMGB2, HMGCR, HMGN1, HMGN2, HMMR, HMSD, HNRNPA0, HNRNPA1, HNRNPA1L2, HNRNPA2B1, HNRNPA3, HNRNPC, HNRNPDL, HNRNPF, HNRNPK, HNRNPLL, HNRNPR, HNRNPUL1, HOMER1, HOPX, HPF1, HSH2D, HSP90AA1, HSPA13, HSPA8, HSPA9, HSPD1, HSPH1, ICAM3, ICOS, ID2, IER2, IFI16, IFI27L2, IFITM1, IFITM2, IFNG, IFT88, IGF2R, IKBKE, IKZF1, IKZF2, IKZF3, IL10RA, IL10RB, IL12RB1, IL12RB2, IL16, IL18R1, IL18RAP, IL2, IL21, IL21R, IL26, IL27, IL27RA, IL2RB, IL32, IL5RA, IL7R, IMMP1L, IMP4, IMPA1, INCENP, INO80C, INPP4B, INPP5D, IPCEF1, IPO5, IPO8, IQGAP1, IRAG2, IRF1, IRF4, IRF9, ISCU, ISG15, ISG20, ISOC1, ITGA4, ITGAE, ITGAL, ITGB2, ITGB7, ITK, ITPA, ITPRIPL1, JAK1, JAK3, JAKMIP1, JAKMIP2, JAML, JKAMP, JMJD6, JOSD1, JOSD2, JPT1, JUNB, KATNAL1, KCNA3, KCNAB2, KCNK5, KCNN4, KCNQ5, KDM3B, KDM5B, KHDC1, KHDC4, KHSRP, KIAA1191, KIF11, KIF14, KIF15, KIF18A, KIF18B, KIF20B, KIF23, KIF2A, KIF2C, KIFAP3, KIFC1, KIN, KIR2DL1, KIR2DL3, KIR2DL4, KIR3DL1, KIR3DL2, KLF3, KLHL20, KLHL24, KLRB1, KLRC1, KLRC2, KLRC3, KLRC4, KLRD1, KLRF1, KLRG1, KLRK1, KMT2E, KMT5C, KNL1, KPNA1, KPNA2, KRT81, LAG3, LAIR2, LAMTOR3, LAMTOR4, LAPTM5, LARP7, LARS1, LAT, LAT2, LAX1, LAYN, LBH, LCK, LCOR, LCP1, LDHA, LDHB, LEF1, LEPROTL1, LETM2, LETMD1, LGALS9B, LIG1, LIMD2, LIN7C, LITAF, LLGL2, LMF1, LMNB1, LMNB2, LMO4, LMOD3, LNPK, LPAR2, LPIN1, LPIN2, LPXN, LRBA, LRR1, LRRC28, LRRC41, LRRC47, LRRC8C, LRRC8D, LRRFIP1, LRRN3, LSM10, LSM4, LSM7, LSM8, LSP1, LTA, LTB, LUC7L2, LY6E, LY9, LYAR, LYPLA2, LYRM1, LYRM7, LYST, MAD2L1, MAD2L1BP, MAD2L2, MAF1, MAGOHB, MAN1B1, MAN2B2, MANEA, MAP1LC3A, MAP2K2, MAP2K3, MAP3K8, MAP4K1, MAPK13, MAPK14, MAPKAP1, MASTL, MAT2A, MATK, MATR3, MBD3, MBD6, MBNL1, MBNL2, MBOAT7, MBP, MCL1, MCM10, MCM2, MCM3, MCM5, MCM6, MCM7, MCM8, MCOLN2, MCTP2, MCUB, MDM4, MED13, MED17, MED19, MED29, MED7, MEI1, MELK, METRNL, METTL13, METTL21A, METTL9, MFF, MFNG, MFSD11, MFSD6, MGAT2, MICAL3, MIMS1, MIS18BP1, MKI67, MLC1, MLLT3, MMS22L, MND1, MOB3A, MOB4, MORN3, MPV17, MPZL3, MRPL11, MRPL16, MRPL21, MRPL22, MRPL28, MRPL3, MRPL32, MRPL4, MRPL42, MRPL44, MRPL50, MRPS17, MRPS18C, MRPS34, MRRF, MSC, MT1F, MTAP, MTERF3, MTFP1, MTFR2, MTHFD2, MTLN, MTMR14, MTPAP, MTPN, MTRF1L, MTRR, MXD3, MYADM, MYB, MYBL1, MYBL2, MYG1, MYL12A, MYL12B, MYL6, MYO1F, MYO1G, MYOM1, MYOM2, MZT1, NAA50, NAB1, NAF1, NANS, NAP1L1, NAP1L4, NAP1L5, NAPA, NASP, NBL1, NBN, NCAM1, NCAPD2, NCAPD3, NCAPG, NCAPG2, NCAPH, NCBP2, NCKAP1L, NCOR1, NCR1, NCR3, NDC80, NDEL1, NDUFA11, NDUFA12, NDUFA3, NDUFA5, NDUFAF5, NDUFB8, NDUFS3, NDUFS7, NDUFV1, NECTIN3, NEDD1, NEIL3, NEK2, NEK4, NEK7, NELL2, NEMP2, NEU1, NFATC1, NFATC2, NFKBIE, NGLY1, NGRN, NHSL3, NIBAN1, NIF3L1, NIFK, NIPAL3, NISCH, NKG7, NKIRAS1, NLRC3, NLRC5, NMRK1, NMT1, NOL11, NOP16, NOP58, NPEPPS, NPM1, NPM3, NR1D2, NR4A2, NSD3, NSFL1C, NSG1, NSL1, NSMCE1, NSMCE3, NSMCE4A, NSUN2, NSUN5, NT5C3A, NT5DC1, NT5DC2, NTRK1, NUBP2, NUCLEOLIN, NUDCD2, NUDT1, NUDT2, NUDT21, NUDT22, NUF2, NUP153, NUP210, NUS1, NUSAP1, NXPE3, OASL, OAZ1, OCIAD1, ODF2L, OGFR, OIP5, OMA1, ORAI1, ORC1, ORC6, ORMDL3, OSBPL11, OSBPL2, OSBPL7, OSTF1, OSTM1, OXA1L, OXCT1, OXNAD1, P2RX5, PABPC1, PABPN1, PAFAH1B1, PAPOLA, PAPSS1, PARD6A, PARK7, PARP14, PARP15, PARP8, PARPBP, PARVG, PATL2, PAXX, PBK, PBX4, PBXIP1, PCBP2, PCED1B, PCGF5, PCGF6, PCLAF, PCNA, PCSK7, PCYOX1L, PDCD1, PDCD2L, PDCD4, PDCD6, PDCD6IP, PDCL3, PDE3B, PDE4B, PDE4D, PDE7A, PDHB, PDZD8, PEF1, PFDN2, PFDN4, PFDN5, PFKFB3, PFKL, PFKP, PFN1, PGAM1, PHF19, PHF20, PHF20L1, PHTF2, PIF1, PIGBOS1, PIGC, PIGH, PIGU, PIH1D1, PIK3CD, PIK3CG, PIK3IP1, PIK3R1, PIM1, PIMREG, PIP4K2A, PITPNC1, PITRM1, PKIA, PKM, PKMYT1, PLAAT4, PLAC8, PLIN3, PLK1, PLK3, PLK4, PLRG1, PLSCR1, PMAIP1, PMCH, PMPCA, PNISR, PNO1, PNPT1, PNRC2, POLA2, POLE4, POLG2, POLK, POLQ, POLR1C, POLR1E, POLR2A, POLR2E, POLR2H, POLR2J, POLR3H, POLRMT, POM121, POMT1, POP5, POP7, PPDPF, PPHLN1, PPM1A, PPM1K, PPM1M, PPP1CA, PPP1CB, PPP1R12A, PPP1R16B, PPP1R18, PPP1R2, PPP1R35, PPP2R1A, PPP2R1B, PPP2R2B, PPP2R5C, PPP3CA, PPP3CC, PPP4R2, PPP4R3A, PPP6R1, PRC1, PRDM1, PRDM2, PRELID3B, PREP, PREPL, PRF1, PRKAA1, PRKACB, PRKAG2, PRKCA, PRKCB, PRKCH, PRKCI, PRKCQ, PRMT2, PRMT9, PROK2, PRPF38A, PRPF38B, PRPF6, PRR11, PRR13, PRR5L, PRXL2C, PSEN1, PSIP1, PSMA1, PSMA2, PSMB10, PSMB8, PSMB9, PSMC1, PSMC2, PSMC6, PSMD11, PSMD13, PSMD6, PSME1, PSME2, PSME3, PSMG3, PSTPIP1, PTDSS1, PTER, PTGDR, PTGER2, PTGER4, PTK2B, PTMA, PTPN1, PTPN11, PTPN22, PTPN23, PTPN4, PTPN6, PTPN7, PTPRC, PTPRCAP, PTPRN2, PTRHD1, PTTG1, PUM3, PVRIG, PWP1, PYCR2, PYHIN1, QTRT1, R3HDM2, RAB11A, RAB14, RAB18, RAB21, RAB27A, RAB29, RAB3GAP2, RAB8B, RABGAP1L, RAC2, RACGAP1, RACK1, RAD50, RAD51, RAD51AP1, RAD54L, RALA, RALGAPA1, RALY, RAN, RANBP9, RANGRF, RAP1B, RASA2, RASA3, RASAL3, RASGRP1, RASSF5, RASSF7, RBCK1, RBL1, RBM38, RBM39, RBM8A, RBMXL1, RBPJ, RC3H1, RCAN3, RCSD1, RDH11, REC8, RECQL, REEP5, REG4, REL, RELA, RELT, RESF1, RFC1, RFC5, RGCC, RGL4, RGS1, RGS10, RGS13, RGS14, RGS2, RGS4, RGS9, RHBDD1, RHEBL1, RHOA, RHOF, RHOG, RHOH, RHOT1, RILPL2, RIOK1, RIPK4, RIPOR2, RLN2, RMI2, RNASEH2A, RNF11, RNF125, RNF138, RNF166, RNF167, RNF19A, RNF2, RNF20, RNF213, RNF8, RNPS1, RORA, RPA1, RPA2, RPA3, RPIA, RPL10A, RPL11, RPL12, RPL13, RPL13A, RPL14, RPL15, RPL17, RPL18, RPL18A, RPL21, RPL23A, RPL24, RPL26, RPL27A, RPL28, RPL29, RPL3, RPL31, RPL32, RPL34, RPL35, RPL35A, RPL36, RPL36AL, RPL39L, RPL4, RPL41, RPL5, RPL6, RPL7A, RPL7L1, RPL9, RPLP0, RPLP1, RPLP2, RPP14, RPP38, RPRD1B, RPRD2, RPS10, RPS11, RPS12, RPS13, RPS14, RPS15, RPS15A, RPS16, RPS17, RPS19, RPS19BP1, RPS2, RPS21, RPS24, RPS25, RPS26, RPS27, RPS27A, RPS28, RPS29, RPS3, RPS3A, RPS5, RPS6, RPS6KA1, RPS7, RPS8, RPS9, RPSA, RPSA2, RPUSD3, RRM1, RRM2, RRP1, RSBN1, RSRC1, RSRC2, RSRP1, RTP5, RUMY4, RUNX2, RUNX3, RWDD1, RYBP, S100A10, S100A4, S100A5, S100A6, S1PR4, S1PR5, SAE1, SAFB2, SAMD3, SAMD9, SAMD9L, SAMM50, SAMSN1, SAP18, SAPCD2, SARAF, SARDH, SCAF1, SCLY, SCML4, SCNM1, SCYL2, SDAD1, SDF2, SDHA, SDR39U1, SEC11A, SEC22A, SEH1L, SELENOI, SELENOK, SELENOO, SELENOT, SELL, SELPLG, SEMA4D, SERINC3, SERINC5, SERPINB9, SERTAD2, SETD5, SETDB1, SF3A2, SF3B2, SFI1, SFPQ, SFTPB, SGO1, SGO2, SGPP2, SH2D1B, SH2D2A, SH3BGRL3, SH3BP1, SHC4, SHCBP1, SHISAL2A, SHKBP1, SHMT2, SIRAL2, SIRPG, SIRT3, SIT1, SKA1, SKA2, SKA3, SKAP1, SKIC2, SLA, SLA2, SLAMF1, SLAMF6, SLBP, SLC16A1, SLC1A5, SLC25A12, SLC25A16, SLC25A20, SLC25A29, SLC25A44, SLC2A3, SLC2A8, SLC30A7, SLC35A3, SLC35D1, SLC35F2, SLC38A1, SLC38A2, SLC39A6, SLC3A2, SLC5A6, SLC6A6, SLC71A1, SLC75A1, SLC7A5, SLCO4A1, SLF1, SLFN12L, SLFN13, SLFN5, SLX9, SMAD2, SMAD3, SMAGP, SMAP2, SMARCA5, SMC2, SMC3, SMC4, SMCHD1, SMG5, SMG7, SMIM12, SMIM29, SMIM43, SMPD1, SMYD3, SNAP23, SNAP47, SND1, SNRNP35, SNRNP40, SNRPB, SNRPD2, SNRPG, SNRPN, SNU13, SNX1, SNX14, SNX20, SOCS1, SON, SP100, SP140, SPAG5, SPAG7, SPC24, SPC25, SPECC1L, SPIDR, SPN, SPNS3, SPOCK2, SRA1, SREK1, SREK1IP1, SRFBP1, SRGN, SRI, SRRD, SRRM1, SRRT, SRSF10, SRSF2, SRSF3, SRSF5, SRSF7, SS18L2, SSB, SSBP1, SSBP4, SSU72, ST8SIA4, STAMBPL1, STARD3, STARD7, STAT2, STAT4, STAT5A, STAU1, STIL, STING1, STIP1, STK10, STK16, STK17A, STK17B, STK39, STK4, STMN1, STMP1, STUB1, STX11, STX18, STYX, SUB1, SUCO, SUMF2, SUMO1, SUMO2, SUN2, SUPT3H, SUPT4H1, SYNCRIP, SYNE1, SYNE2, SYS1, SYTL1, SYTL2, SYTL3, TACC3, TAF2, TAGAP, TANK, TAP1, TAP2, TAPBPL, TARBP2, TARS1, TASOR, TASOR2, TBC1D10C, TBC1D20, TBC1D4, TBC1D9B, TBCC, TBL3, TBX21, TC2N, TCAF2, TCF19, TCF7, TCTA, TDP1, TEDC1, TENT5C, TERF2IP, TES, TESC, TESPA1, TFB1M, TFDP1, TGFB1, THAP5, THEMIS, THTPA, THUMPD3, TIGIT, TIMCC, TIMD4, TIMM17A, TIMM50, TK1, TLE5, TLK2, TM7SF3, TMA16, TMA7, TMBIM1, TMC6, TMC8, TMED4, TMEM120A, TMEM120B, TMEM126A, TMEM135, TMEM154, TMEM156, TMEM160, TMEM167A, TMEM167B, TMEM175, TMEM18, TMEM222, TMEM234, TMEM243, TMEM41A, TMEM42, TMEM50A, TMEM68, TMEM71, TMF1, TMIGD2, TMPO, TMSB10, TMUB2, TMX2, TNFAIP3, TNFAIP8, TNFRSF18, TNFRSF1B, TNFRSF25, TNFRSF9, TNFSF14, TNFSF4, TNFSF8, TNIK, TNIP3, TNPO1, TOB1, TOGARAM2, TOMM5, TOP1, TOP2A, TOX, TOX2, TP53I13, TP73, TPI1, TPM3, TPRKB, TPX2, TRA2B, TRAF1, TRAF3, TRAF3IP3, TRAF5, TRAPPC1, TRAPPC2L, TRAT1, TRERF1, TRIAP1, TRIM22, TRIM28, TRIM33, TRIM59, TRIP11, TRIP13, TRMT10C, TRMT2A, TRMT6, TROAP, TRUB1, TSC22D2, TSC22D4, TSEN15, TSG101, TSLIG1, TSLIG3A, TSN, TSPAN14, TSPAN31, TSPAN32, TSPAN5, TSR3, TTC1, TTC16, TTC19, TTC24, TTC38, TTC39B, TTF2, TTK, TUBA1A, TUBA1B, TUBA4A, TUBB4B, TUBGCP2, TUT7, TVP23C, TXK, TXN2, TXNIP, TXNL1, TYMS, TYW1, TYW3, U2SURP, UAP1, UBA5, UBASH3A, UBASH3B, UBB, UBC, UBE2C, UBE2D2, UBE2D3, UBE2E3, UBE2H, UBE2I, UBE2J1, UBE2J2, UBE2K, UBE2L6, UBE2N, UBE2S, UBE2T, UBE3A, UBE4A, UBL3, UBQLN1, UBQLN4, UBR2, UBR5, UCKL1, UCP2, UFL1, UFM1, UFSP2, UNC119, UNC13D, UNC93A, UQCR11, UROS, USO1, USP1, USP15, USP33, USP36, USP53, USP7, UTP18, UTP25, UTP6, UTS2, VAMP1, VAMP2, VAV1, VCPKMT, VIRMA, VPS35, VPS37A, VPS37B, VPS45, VRK1, VTA1, VTI1B, WAPL, WASHC1, WASHC3, WBP11, WDHD1, WDR1, WDR11, WDR18, WDR36, WDR46, WDR54, WDR6, WDR70, WDR76, WDR77, WHRN, WIPF1, WRAP53, WSB2, WWOX, XCL1, XCL2, XPA, XPO5, XPR1, XRCC2, XRCC5, XRCC6, XTBD1, YIPF2, YIPF4, YPEL1, YPEL5, YWHAB, YWHAQ, YWHAZ, YY1, YY1AP1, ZAP70, ZBED2, ZBED6, ZBP1, ZBTB1, ZBTB32, ZBTB44, ZBTB8A, ZC3H12A, ZC3H12D, ZC3HAV1, ZCCHC10, ZDBF2, ZDHHC13, ZEB2, ZFAND6, ZFP36, ZFP36L2, ZFR, ZFYVE28, ZMAT5, ZMYND8, ZNF101, ZNF12, ZNF148, ZNF16, ZNF217, ZNF22, ZNF24, ZNF268, ZNF274, ZNF296, ZNF3, ZNF331, ZNF33A, ZNF394, ZNF430, ZNF451, ZNF512B, ZNF576, ZNF683, ZNF791, ZNF80, ZNF831, ZNRF3, ZRANB1, ZRANB2, ZWILCH, ZWINT, ZZZ3
